Paper: PMC12611787 (part 3 of 14)
Source: Rummagene, which extracts columns of genes from supplementary tables. Genes are given as human symbols even where the study used another organism, and not in the table's order.

Column: 41587_2024_2512_MOESM4_ESM.xlsx-A4_drug_rest-ensembl_gene_id
Genes (2467): A1BG, A2ML1, ABCA10, ABHD15, ABHD16B, ABHD17A, ABHD17B, ABHD17C, ABHD18, ACP7, ACR, ACRBP, ACTN2, ACTR1A, ACTRT2, ADAMDEC1, ADAMTS1, ADAMTS10, ADAMTS12, ADAMTS14, ADAMTS16, ADAMTS17, ADAMTS18, ADAMTS19, ADAMTS2, ADAMTS20, ADAMTS3, ADAMTS4, ADAMTS6, ADAMTS8, ADAMTSL1, ADAMTSL2, ADAMTSL3, ADAMTSL5, ADARB1, ADARB2, ADAT1, ADAT2, ADCK1, ADM, ADM2, ADPRHL1, ADRM1, AEN, AFF1, AFM, AGBL1, AGBL2, AGBL3, AGBL4, AGBL5, AGGF1, AGO2, AGR2, AGR3, AGRP, AGTPBP1, AIFM2, AIFM3, AIP, AIPL1, AKAP1, AKAP10, AKAP12, AKAP3, AKAP4, AKAP8, AKAP8L, AKAP9, AKR1B15, AKR1C1, AKR1C8, AKR7A2, AKR7A3, AKT1S1, ALB, ALKAL1, ALKAL2, ALKBH1, ALKBH4, ALKBH5, ALKBH6, ALKBH7, ALPK1, ALPK2, ALPK3, ALS2, AMBN, AMELY, AMH, AMN1, AMOTL1, AMTN, AMZ1, AMZ2, ANGEL1, ANGEL2, ANGPT4, ANGPTL5, ANGPTL6, ANGPTL7, ANGPTL8, ANKRD60, ANKRD9, ANOS1, ANXA11, AOPEP, APEX2, APLN, APOA2, APOA5, APOBEC3A, APOBEC3G, APOC1, APOC2, APOC3, APOC4, APOE, APOF, APOL1, APOL2, APOM, APOO, APTX, ARB2A, ARHGEF10, ARHGEF6, ARHGEF7, ARL10, ARL6IP5, ARMCX5, ARNT2, ARSD, ARSH, ART5, ARTN, ASCC2, ASH2L, ASIP, ASPHD1, ASPHD2, ASTL, ATAD1, ATAD3A, ATL2, ATL3, ATP23, ATXN3, ATXN7L1, ATXN7L2, AVP, AZIN1, AZU1, BAIAP2L1, BAK1, BAX, BCCIP, BCDIN3D, BCL2L13, BCL2L15, BCL2L2-PABPN1, BCL7A, BCS1L, BICD1, BIK, BIN1, BIN3, BKGD, BLMH, BMP15, BMP4, BMP5, BMP6, BMP7, BMP8A, BMP8B, BMPER, BNIPL, BOLA1, BOLA3, BPIFA1, BPIFA2, BPIFA3, BPIFB1, BPIFB2, BPIFB3, BPIFB4, BPIFB6, BPIFC, BRD7, BRINP3, BTNL8, BUB1, BUB1B, C15orf61, C16orf89, C17orf67, C18orf54, C1QB, C1QC, C1QL1, C1QL2, C1QL3, C1QL4, C1QTNF1, C1QTNF12, C1QTNF3, C1QTNF4, C1QTNF5, C1QTNF6, C1QTNF7, C1QTNF8, C1QTNF9, C1QTNF9B, C1RL, C1orf56, C2, C21orf91, C2CD2, C2orf66, C2orf69, C5orf46, C6, C6orf15, C6orf58, C7, C8A, C8B, C9, CACFD1, CALM2, CALM3, CAMK1, CAMK2N2, CAPN11, CAPN12, CAPN13, CAPN14, CAPN15, CAPN2, CAPN6, CAPN8, CAPN9, CAPRIN1, CAPRIN2, CAPZA1, CAPZA2, CARD14, CARD16, CARD18, CARD8, CASP10, CASP14, CASP2, CASP4, CASP5, CASP6, CASP9, CASQ2, CAVIN3, CBLIF, CBLN1, CBLN2, CBLN3, CBLN4, CCAR1, CCBE1, CCDC134, CCDC3, CCDC50, CCDC70, CCER2, CCK, CCL1, CCL13, CCL14, CCL16, CCL17, CCL18, CCL19, CCL20, CCL21, CCL22, CCL23, CCL24, CCL25, CCL26, CCL27, CCL3L3, CCL4, CCL4L2, CCN1, CCN3, CCN4, CCN5, CCN6, CCNG1, CCNG2, CCNH, CCNJ, CCNK, CCNL2, CCNQ, CCT7, CCT8, CD5L, CD99, CDC14A, CDC14B, CDC14C, CDC25A, CDC37L1, CDC42BPA, CDC42BPG, CDC7, CDC73, CDCP2, CDK10, CDK11A, CDK11B, CDK12, CDK14, CDK17, CDK18, CDK20, CDK3, CDKAL1, CDKL1, CDKL3, CDKL4, CDKN1B, CDKN1C, CDKN2B, CDKN2C, CDKN2D, CDKN3, CDNF, CEACAM16, CEBPB, CECR2, CELA2B, CELA3A, CELA3B, CEMIP, CEP41, CER1, CERT1, CES4A, CETN1, CETN2, CETN3, CETP, CFHR1, CFHR2, CFHR3, CFHR4, CFHR5, CFI, CFLAR, CFP, CGA, CGAS, CGB2, CGB3, CGB5, CGB7, CGB8, CGREF1, CHAD, CHADL, CHGB, CHI3L2, CHRD, CHRDL2, CHST5, CIITA, CILP, CILP2, CINP, CISD1, CKAP5, CKLF, CKS2, CLASP1, CLCF1, CLCNKA, CLEC10A, CLEC11A, CLEC18B, CLEC3A, CLEC3B, CLEC4C, CLNS1A, CLP1, CLPSL2, CLUL1, CMTR1, CMTR2, CMYA5, CNIH1, CNIH2, CNKSR3, CNMD, CNNM1, CNOT6L, CNOT7, CNOT8, CNPY4, CNTD1, CNTF, COCH, COL10A1, COL11A2, COL15A1, COL17A1, COL19A1, COL20A1, COL21A1, COL22A1, COL24A1, COL25A1, COL27A1, COL28A1, COL4A1, COL4A2, COL4A3, COL4A4, COL4A5, COL4A6, COL8A1, COL8A2, COL9A1, COL9A2, COL9A3, COLEC10, COLEC11, COLQ, COMMD3, COPA, CORT, COXFA4L3, CPA4, CPA5, CPA6, CPAMD8, CPAP, CPN1, CPN2, CPNE3, CPNE4, CPO, CPPED1, CPSF3, CPXM2, CR1L, CRACR2A, CRACR2B, CRADD, CREG2, CRHBP, CRIPT, CRISP1, CRISP2, CRISP3, CRISPLD1, CRISPLD2, CRKL, CRTAC1, CRYGA, CRYGB, CRYGC, CRYGD, CSE1L, CSF3, CSH1, CSH2, CSHL1, CSN1S1, CSN2, CSN3, CSNK1A1L, CSNK1E, CST1, CST11, CST2, CST3, CST4, CST5, CST6, CST7, CST9, CST9L, CSTA, CSTB, CSTL1, CTDP1, CTDSP2, CTDSPL, CTDSPL2, CTF1, CTHRC1, CTNND2, CTRB1, CTRC, CTRL, CTSO, CTSW, CTU1, CUEDC1, CWC27, CXCL1, CXCL11, CXCL13, CXCL14, CXCL17, CXCL5, CXCL6, CXCL8, CYP27C1, CYP2A13, CYP2A7, CYP4A22, CYP4F11, CYP4F12, CYP4Z1, CYTL1, DAND5, DBF4, DBR1, DCAKD, DCD, DCLK2, DCLRE1B, DCLRE1C, DCP1A, DCP1B, DCP2, DCTN1, DCX, DDI1, DDI2, DDIT4, DDX1, DDX3X, DDX5, DEAF1, DEFA1, DEFA1B, DEFA3, DEFA4, DEFA5, DEFA6, DEFB1, DEFB103A, DEFB103B, DEFB104B, DEFB105B, DEFB106B, DEFB107B, DEFB113, DEFB114, DEFB130B, DEFB136, DEFB4A, DES, DESI1, DESI2, DFFB, DGCR6, DGCR6L, DHH, DHRS12, DIAPH2, DICER1, DIMT1, DIPK2A, DIPK2B, DIS3, DIS3L, DKK2, DKK4, DKKL1, DLG2, DMBT1, DMKN, DMP1, DNAH11, DNAH2, DNAH5, DNAH7, DNAH9, DNAI1, DNAJA3, DNAJB11, DNAJB9, DNAJC10, DNAJC30, DNAJC6, DNASE1, DNASE1L2, DNASE1L3, DNASE2B, DNM1, DNM3, DOCK11, DOHH, DOK1, DOK2, DPH1, DPH6, DPP3, DPP8, DPT, DPY19L1, DPY19L2, DPY19L3, DRAXIN, DRG2, DROSHA, DSPP, DST, DTD2, DUS1L, DUS2, DUS3L, DUS4L, DUSP1, DUSP10, DUSP11, DUSP12, DUSP13B, DUSP14, DUSP15, DUSP16, DUSP18, DUSP19, DUSP2, DUSP21, DUSP22, DUSP26, DUSP28, DUSP29, DUSP3, DUSP4, DUSP5, DUSP7, DUSP8, DUSP9, DXO, DYNC1H1, DYNC1LI1, DYRK3, DYRK4, DZANK1, E2F1, EBI3, ECM2, ECRG4, EDDM3A, EDDM3B, EDIL3, EDN2, EDN3, EEF1AKMT1, EEF1AKMT3, EEPD1, EFEMP2, EFTUD2, EGFL6, EGFL8, EGFLAM, EIF2AK1, EIF2AK2, EIF4A1, EIF4EBP2, EIF4ENIF1, EIF4H, ELAC1, ELAC2, ELAVL1, ELP1, EMC10, EME1, EME2, EMILIN3, ENAM, ENDOD1, ENDOG, ENDOU, ENDOV, ENHO, EPB41, EPN3, EPPIN-WFDC6, EPS8L3, EPYC, ERAL1, ERCC5, ERFE, ERG, ERI2, ERI3, ESM1, ESPL1, EVI5L, EXD2, EXO1, EXO5, EXOG, EXOSC10, EYA2, EYA3, EYA4, EYS, F13B, FAAH2, FAAP20, FADS6, FAM131A, FAM180A, FAM20A, FAM20C, FAM24A, FAM3A, FAM3B, FAM3C, FAM3D, FAN1, FANCD2, FANCI, FASTK, FASTKD1, FASTKD2, FASTKD3, FASTKD4, FASTKD5, FAU, FBL, FBLN1, FBLN5, FBLN7, FBN3, FCGBP, FCMR, FCN2, FCN3, FCRLA, FCRLB, FDCSP, FEN1, FETUB, FGF12, FGF13, FGF19, FGF20, FGF21, FGF23, FGF3, FGF5, FGF6, FGF7, FGF9, FGFBP2, FGFBP3, FGGY, FGL1, FIBIN, FIGN, FIGNL1, FJX1, FKBP11, FKBP15, FKBP1C, FKBP2, FKBP3, FKBP6, FKBP8, FKBPL, FLG, FNDC1, FNDC7, FNTB, FOLR3, FREM1, FREM3, FREY1, FRZB, FSD1L, FSD2, FSHB, FSTL3, FSTL4, FSTL5, FTO, FTSJ1, FUOM, FXYD1, FXYD3, FXYD4, FXYD5, FXYD6, FXYD7, G3BP1, GAB1, GAL, GALP, GAS6, GASK1A, GAST, GATD1, GCG, GDAP1, GDF1, GDF10, GDF11, GDF2, GDF5, GDF6, GDF7, GDF9, GDPGP1, GEN1, GFM1, GFM2, GGTLC1, GGTLC2, GGTLC3, GH1, GH2, GHRH, GID8, GIMAP4, GIP, GIT2, GKAP1, GKN1, GKN2, GLIPR1L1, GLYATL3, GNAT2, GNB3, GNLY, GNRH1, GNRH2, GPCPD1, GPHA2, GPHB5, GPKOW, GPR15LG, GREM2, GRIP1, GRK5, GRK6, GRK7, GRP, GSTA1, GSTA2, GSTA3, GSTA4, GSTM5, GSTP1, GSTT2B, GTF2F1, GTF2F2, GTPBP1, GTPBP4, GUCA2A, GUCA2B, GUF1, GYPB, GYPE, GZMB, GZMK, GZMM, H3-3A, H3-3B, H3C1, H3C10, H3C11, H3C12, H3C13, H3C14, H3C15, H3C2, H3C4, H3C6, H4C1, H4C11, H4C12, H4C13, H4C14, H4C15, H4C16, H4C2, H4C3, H4C4, H4C5, H4C6, H4C8, H4C9, HABP2, HABP4, HAPLN1, HAPLN2, HAPLN3, HAPLN4, HARBI1, HDGF, HEBP1, HECTD4, HELB, HELZ2, HEMK2, HENMT1, HERPUD1, HGFAC, HHAT, HHATL, HHIPL1, HHIPL2, HHLA1, HIGD1A, HIGD2A, HINT2, HINT3, HLA-G, HMCES, HMGB2, HMSD, HNRNPA1, HNRNPUL1, HNRNPUL2, HPR, HRC, HRNR, HSD11B1L, HSF1, HSPA1A, HSPA1B, HSPA9, HSPB3, HSPH1, HTATIP2, HTN1, HTN3, HTRA1, HTRA3, HTRA4, HUNK, HUS1, HYPK, IBA57, IBSP, IFIT1, IFIT1B, IFITM1, IFNA1, IFNA10, IFNA14, IFNA17, IFNA2, IFNA21, IFNA5, IFNA6, IFNA7, IFNA8, IFNE, IFNK, IFNL1, IFNL2, IFNL3, IFNW1, IFT122, IGFALS, IGFBP1, IGFBP2, IGFBP4, IGFBP5, IGFBP6, IGFBPL1, IGFL1, IGFL3, IGIP, IK, IL11, IL12A, IL16, IL17B, IL17C, IL18BP, IL19, IL1RN, IL20, IL21, IL22RA2, IL24, IL25, IL26, IL27, IL31, IL32, IL34, IL36A, IL36B, IL36G, IL36RN, IL37, IL38, IL40, IL7, ILK, ILKAP, IMMP1L, IMPACT, IMPG1, INHA, INHBB, INHBC, INS-IGF2, INSL3, INSL4, INSL5, INSL6, INTS11, IPO11, IPO13, IPO4, IPO5, IPO7, IPO8, IPO9, IQUB, IRAG2, IRAK1BP1, IRAK2, IRF2BP1, IRF2BP2, IRS2, ISG15, ISM1, ISM2, ITFG2, ITGBL1, ITIH1, ITIH3, ITIH4, ITIH6, ITLN2, IZUMO4, JCHAIN, JOSD1, KATNA1, KATNAL1, KATNAL2, KAZALD1, KCNH1, KCNIP1, KCNIP2, KCNIP4, KCP, KDM4D, KDM4E, KERA, KIAA1191, KIF12, KIF1B, KIF20B, KIF23, KIF27, KIF2A, KIF4A, KIF6, KIF9, KIFC1, KIFC2, KIR2DL1, KIR2DL4, KIR3DL2, KIR3DL3, KISS1, KLF4, KLF5, KLK10, KLK11, KLK12, KLK13, KLK14, KLK15, KLK2, KLK3, KLK4, KLK5, KLK8, KLK9, KNDC1, KPNA2, KPNB1, KRT6A, KRTDAP, KSR2, KY, L3HYPDH, LACTB2, LAD1, LAIR2, LAMB4, LAPTM4A, LCN1, LCN10, LCN12, LCN6, LCN8, LEAP2, LECT2, LEFTY1, LEFTY2, LENG9, LETMD1, LGALS12, LGALS4, LGALS7, LGALS7B, LGI1, LGI3, LGI4, LHB, LIG4, LILRA2, LILRA4, LILRA6, LIPJ, LLGL2, LMAN1, LMCD1, LMLN, LONP1, LONP2, LOXL1, LOXL3, LPA, LRBA, LRCH1, LRCH3, LRCH4, LRG1, LRGUK, LRRC17, LRRC26, LRRC55, LRRC59, LRRC63, LRRC8D, LRRC8E, LRRK1, LTBP2, LUZP2, LXN, LY86, LYG2, LYPD6, LYZL1, LYZL2, MAGEA1, MAGEA3, MAGEC1, MAGEC2, MAMDC2, MANF, MAP3K14, MAP3K20, MAP3K21, MAP7D3, MAPK4, MAPK6, MAPK8IP2, MAPK8IP3, MAPKAPK5, MAPKBP1, MAS1L, MAST2, MAST3, MAST4, MATN1, MATN2, MATN3, MATN4, MBLAC1, MBLAC2, MCFD2, MCM3AP, MCM8, MCM9, MCTS1, MDK, MDP1, MED20, MEGF6, MEIOB, MEPCE, MEPE, MEST, METAP1D, METRN, METRNL, METTL1, METTL14, METTL15, METTL16, METTL17, METTL18, METTL21A, METTL21C, METTL22, METTL23, METTL24, METTL25, METTL4, METTL5, MFAP1, MFAP2, MFHAS1, MGME1, MGP, MIA, MICU1, MICU3, MIDN, MINDY1, MINDY2, MIPEP, MISO1, MITF, MKLN1, MLANA, MLF1, MLH1, MLH3, MLN, MLX, MMRN2, MOB1B, MOB3B, MOB3C, MOK, MORC1, MORC2, MORC3, MORC4, MOS, MOV10, MPG, MPP2, MPP3, MPPED1, MPPED2, MRM1, MRM3, MRPL44, MRPL58, MRPS30, MRS2, MSMB, MSMP, MST1, MTMR10, MTMR11, MTMR12, MTPAP, MUC20, MUC5B, MUC6, MUC7, MUCL1, MUS81, MUTYH, MX1, MYB, MYBPC3, MYCBP, MYDGF, MYL3, MYO3A, MYO3B, MYOC, MZB1, N4BP2, NAA11, NACA, NACAD, NAIP, NAPSA, NASP, NAXE, NCCRP1, NCF2, NCK2, NCOA3, NDFIP1, NDNF, NDOR1, NDRG2, NDUFAF6, NEB, NEDD9, NEFL, NEIL2, NEIL3, NEK1, NEK10, NEK3, NEK4, NEK5, NEK6, NEK7, NEK8, NEK9, NELL2, NENF, NEURL3, NFAT5, NFATC1, NFATC2, NFATC3, NFATC4, NFKBIB, NGLY1, NGRN, NHERF1, NHERF2, NHERF4, NHLRC3, NIF3L1, NIM1K, NIPA2, NLK, NLN, NLRC5, NLRP3, NMB, NME8, NME9, NMS, NMU, NOAZFP, NOC3L, NOG, NOL9, NOTCH2NLA, NOTUM, NOXRED1, NPAS1, NPAS2, NPAS3, NPB, NPBWR2, NPFF, NPHP1, NPHS2, NPLOC4, NPM1, NPNT, NPPC, NPS, NPVF, NPW, NR0B2, NR1D1, NR1D2, NR2C1, NR2E1, NR2E3, NR2F1, NR2F6, NR4A1, NR4A2, NR4A3, NR5A2, NR6A1, NRG3, NRK, NRTN, NTHL1, NTN5, NTS, NUBP2, NUBPL, NUCB2, NUCKS1, NUDC, NUGGC, NVL, NXF1, NXN, NXNL2, NXPE1, NXPE3, NXPE4, NXPH1, NXPH2, NXPH3, NYX, OBP2A, OBP2B, OBSCN, OC90, OCLN, ODAD2, ODAM, ODAPH, OGA, OGFR, OGG1, OIT3, OLFM3, OLFM4, OLFML1, OMD, OOSP2, OPA1, OPHN1, OPN1MW, OPN1MW2, OPRPN, OPTC, OR10D3, OR10H1, OR10J1, OR10J5, OR10S1, OR10T2, OR11G2, OR13C8, OR13F1, OR13G1, OR1D2, OR2A1, OR2AK2, OR2L13, OR2T2, OR2T27, OR2T3, OR2T4, OR2T5, OR2V1, OR4C46, OR4F16, OR4F29, OR4F5, OR4F6, OR4M2, OR4N4, OR4N5, OR51B5, OR51D1, OR51I2, OR51M1, OR52K1, OR52L1, OR56A3, OR56A4, OR5AC2, OR5D14, OR5D18, OR5K4, OR5W2, OR6A2, OR6C6, OR6C70, OR6C75, OR6C76, OR6K2, OR6M1, OR6N1, OR6N2, OR6P1, OR7A17, OR8A1, OR8B2, OR8B8, OR9Q1, OR9Q2, ORM2, OSBPL5, OSER1, OSGEP, OSGEPL1, OSM, OSR1, OSTN, OTOF, OTOG, OTOL1, OTOR, OTOS, OVCH1, OVCH2, OVGP1, OXNAD1, OXSR1, PALD1, PALMD, PAMR1, PAN3, PAPLN, PAPOLB, PAPOLG, PAPPA, PAPPA2, PARL, PARN, PARP10, PARP12, PARP15, PARP16, PARP4, PARP6, PARP8, PARP9, PATE1, PATE2, PATE3, PATE4, PAX8, PBK, PBLD, PCED1B, PCF11, PCMTD1, PCMTD2, PCNT, PCOLCE, PCOLCE2, PCSK1, PCSK1N, PDAP1, PDCD2, PDCD2L, PDCL, PDGFRL, PDIA2, PDIA5, PDIA6, PDIK1L, PDILT, PDPR, PDYN, PDZD11, PDZD2, PDZK1, PEAK1, PEBP1, PEBP4, PELI3, PENK, PEPD, PER1, PER2, PER3, PEX7, PF4, PF4V1, PFN4, PGA3, PGA5, PGBD1, PGC, PGGHG, PGLYRP1, PGLYRP4, PGPEP1, PGPEP1L, PHACTR3, PHLPP1, PHLPP2, PI15, PI3, PIDD1, PIF1, PIN4, PINLYP, PIP, PIR, PITRM1, PKDCC, PKIB, PKIG, PKN3, PKP1, PLAAT5, PLAC1, PLEC, PLEK, PLGLB1, PLGLB2, PLS1, PLS3, PLSCR2, PLSCR3, PM20D1, PM20D2, PMCH, PMPCA, PMPCB, PMS1, PMS2, PNCK, PNKD, PNKP, PNN, PNOC, PODN, PODNL1, POLH, POLI, POLL, POLM, POLN, POLQ, POLRMT, POMP, POP1, POP4, POP5, POTEI, PPEF1, PPEF2, PPFIA1, PPFIA3, PPIAL4G, PPIE, PPIL1, PPIL3, PPIL4, PPIL6, PPM1A, PPM1B, PPM1E, PPM1F, PPM1G, PPM1H, PPM1J, PPM1K, PPM1M, PPM1N, PPP1CB, PPP1R11, PPP1R12A, PPP1R12B, PPP1R13B, PPP1R13L, PPP1R14A, PPP1R14B, PPP1R14D, PPP1R15A, PPP1R15B, PPP1R1A, PPP1R1B, PPP1R2, PPP1R3B, PPP1R3C, PPP1R7, PPP1R8, PPP1R9A, PPP2R1B, PPP2R2B, PPP2R2C, PPP2R2D, PPP2R3A, PPP2R3B, PPP2R5A, PPP2R5B, PPP2R5D, PPP2R5E, PPP3CB, PPP3CC, PPP4C, PPP4R1, PPP4R2, PPP4R3A, PPP6C, PPP6R3, PPTC7, PPWD1, PPY, PRADC1, PRAG1, PRAME, PRAP1, PRB2, PRB3, PRB4, PRC1, PREPL, PRG3, PRH1, PRH2, PRICKLE3, PRICKLE4, PRIMPOL, PRKACG, PRKRA, PRL, PRLH, PROCA1, PROK1, PROK2, PRR27, PRR29, PRR4, PRSS12, PRSS16, PRSS2, PRSS22, PRSS27, PRSS33, PRSS36, PRSS37, PRSS38, PRSS48, PRSS50, PRSS53, PRSS54, PRSS56, PRSS57, PRSS58, PRTFDC1, PSAPL1, PSG1, PSG2, PSKH1, PSKH2, PSMC1, PSMC2, PSMD3, PSME3, PSMF1, PSMG3, PSORS1C2, PSPN, PSTK, PTAR1, PTH2, PTMS, PTP4A1, PTP4A2, PTP4A3, PTPA, PTPDC1, PTPMT1, PTPN12, PTPN13, PTPN14, PTPN18, PTPN20, PTPN21, PTPN23, PTPN3, PTPN9, PTRH1, PTRH2, PTRHD1, PTX3, PTX4, PUDP, PUS1, PUS10, PUS3, PUS7, PUS7L, PUSL1, PXDNL, PXN, PXYLP1, PYDC1, PYROXD2, PYY, PZP, QPCTL, QRFP, QTRT1, QTRT2, R3HDML, RAB32, RABGAP1, RAD1, RAD17, RAD21, RAD50, RAD51AP1, RAD51D, RAD9A, RAD9B, RANBP1, RANBP10, RANBP17, RARRES2, RASA1, RASGRP3, RASSF1, RASSF2, RASSF5, RB1, RBBP8, RBBP9, RBM10, RBM44, RBM5, RBM6, RBMX, RBP4, REEP1, REEP3, REEP4, REEP6, REG1B, REG3A, REG3G, REG4, REL, RELB, RELN, RESP18, RETN, RETNLB, REV1, REXO1, REXO2, REXO4, REXO5, RFC1, RFPL1, RFPL2, RFPL3, RFPL4A, RGS12, RGS2, RGS4, RHCE, RHOT2, RIPK3, RLN1, RLN2, RLN3, RNASE10, RNASE11, RNASE12, RNASE13, RNASE2, RNASE3, RNASE6, RNASE7, RNASE8, RNASE9, RNASEH1, RNASEH2A, RNASEK, RNASEL, RNASET2, RNF225, RNGTT, RNH1, RNLS, RNMT, RNPEPL1, ROPN1L, RP1, RPAP2, RPGR, RPP21, RPP30, RPP38, RPP40, RPS27, RPS6KB2, RPS6KC1, RPS6KL1, RPTN, RRBP1, RRP8, RS1, RSAD1, RSKR, RSPH1, RSPO1, RSPO3, RSPO4, RTBDN, RTCA, RTF2, RTN3, RTN4IP1, RWDD1, RWDD2A, RWDD2B, RWDD4, RYBP, S100A12, S100A16, S100A7, SAA1, SAA2, SAA4, SACS, SAMD1, SAMHD1, SAMTOR, SARAF, SARM1, SAV1, SBF1, SBK1, SBK2, SBK3, SBSN, SBSPON, SCD5, SCG2, SCG3, SCG5, SCGB1C1, SCGB1C2, SCGB1D1, SCGB1D2, SCGB1D4, SCGB2A1, SCGB2A2, SCGB3A1, SCGB3A2, SCGN, SCLT1, SCRG1, SCRN1, SCRN2, SCRN3, SCT, SCYL3, SDCBP, SDHAF4, SDR42E2, SEC16B, SELENOP, SELENOS, SEMA3B, SEMA3D, SEMA3E, SEMA3F, SEMA3G, SEMG1, SEMG2, SEPTIN10, SEPTIN11, SEPTIN3, SEPTIN4, SEPTIN8, SERHL2, SERPINA10, SERPINA11, SERPINA12, SERPINA2, SERPINA4, SERPINA9, SERPINB1, SERPINB10, SERPINB11, SERPINB12, SERPINB13, SERPINB7, SERPINB8, SERPINB9, SERPINE3, SERPINI2, SETX, SF3A1, SFN, SFRP2, SFRP5, SFTA2, SFTPA2, SFTPB, SFTPC, SH2D1A, SH2D1B, SHC1, SHISA2, SIK1, SIM1, SIM2, SLA, SLC22A10, SLC22A24, SLC22A31, SLC25A10, SLC2A11, SLC35F6, SLC47A2, SLC68A1, SLC71A2, SLC7A6OS, SLC9C2, SLPI, SLURP1, SLX1A, SMC3, SMCHD1, SMG1, SMOC1, SMOC2, SMR3A, SMR3B, SMUG1, SNCG, SNED1, SNRK, SNRNP25, SNUPN, SNX25, SOFU1, SP1, SPACA3, SPACA5, SPACA5B, SPACA7, SPAG11A, SPAG11B, SPAG6, SPARCL1, SPAST, SPATA20, SPATA6, SPEG, SPINK1, SPINK13, SPINK14, SPINK2, SPINK4, SPINK5, SPINK7, SPINK8, SPINK9, SPINT1, SPINT3, SPINT4, SPMIP8, SPOCK1, SPOCK3, SPON2, SPP2, SPRTN, SPRYD3, SPRYD4, SPRYD7, SPTB, SPX, SRGN, SSC4D, SSC5D, SSH2, SSH3, SSR4, SSRP1, SSU72, SSUH2, STAT5A, STAT6, STATH, STC1, STC2, STEAP2, STEAP3, STIM2, STK11IP, STK17A, STK31, STK32A, STK32B, STK32C, STK36, STK38, STK38L, STK39, STK40, STKLD1, STMN1, STMP1, STOML2, STRADA, STRADB, STRAP, STX5, STYX, STYXL1, STYXL2, SUFU, SUGCT, SULT1A2, SULT1A3, SUPT16H, SURF1, SYNJ2BP, SYT15, SYT16, SYT6, TAB1, TAC1, TAC3, TAC4, TACC1, TACC2, TACC3, TAF10, TAF15, TAF1L, TAFA1, TAFA3, TAFA4, TAFA5, TAMM41, TANK, TAPBP, TARBP1, TARS3, TAS2R19, TAS2R20, TAS2R30, TAS2R31, TAS2R42, TAS2R43, TAS2R46, TAS2R5, TAS2R50, TAS2R8, TAS2R9, TASP1, TATDN2, TATDN3, TBC1D2, TBC1D23, TBC1D32, TBCEL, TBCK, TBKBP1, TBXT, TCN1, TCOF1, TDP2, TDRD7, TENT2, TENT4A, TENT4B, TESK2, TEX13A, TEX14, TFB1M, TFB2M, TFF1, TFF3, TG, TGFBI, TGM1, TGM4, TGM5, TGM6, TGM7, TGS1, THBS4, THG1L, THOP1, THUMPD2, TIMELESS, TIMM50, TIMM8A, TIMP4, TINAG, TINAGL1, TIPARP, TIPE1, TLK1, TMC2, TMC3, TMC4, TMC5, TMC8, TMED1, TMED10, TMEM183A, TMEM38A, TMEM38B, TMPPE, TMSB4X, TMSB4Y, TMX1, TNFAIP2, TNFAIP6, TNFAIP8, TNFRSF6B, TNFSF13, TNNI3K, TNNT1, TNNT2, TNPO2, TNRC6C, TNS2, TNS3, TNS4, TOB1, TOB2, TOGARAM1, TOM1L2, TOMM40L, TOP3A, TOP3B, TOR1A, TP53BP2, TP53I3, TP53RK, TP63, TP73, TPD52L3, TPM1, TPP2, TPSB2, TPSD1, TPST1, TPX2, TRAFD1, TRAPPC12, TREML4, TREX1, TREX2, TRH, TRIAP1, TRIM14, TRIM16, TRIM29, TRIM4, TRIM49, TRIM49B, TRIM49C, TRIM49D2, TRIM51, TRIM64, TRIML2, TRMO, TRMT10A, TRMT10B, TRMT10C, TRMT11, TRMT13, TRMT1L, TRMT2A, TRMT2B, TRMT44, TRMT5, TRMT61A, TRMT9B, TRMU, TRNT1, TRO, TRPT1, TRRAP, TRUB1, TRUB2, TSEN2, TSEN34, TSFM, TSHB, TSKS, TSKU, TSN, TSPO2, TSSK2, TSSK3, TSSK4, TSSK6, TSTD2, TTBK1, TTBK2, TTC9B, TTL, TTLL1, TTLL11, TTLL2, TTLL3, TTLL4, TTLL5, TTLL6, TTLL7, TTLL9, TUBA3D, TUBA3E, TUBA4B, TUBAL3, TUBB8, TUBB8B, TUBG2, TUBGCP3, TUBGCP6, TUFT1, TULP1, TULP2, TULP3, TUSC2, TUT1, TUT4, TUT7, TWF2, TWNK, TWSG1, TXNDC16, TXNDC2, TXNDC5, TXNDC8, TXNDC9, TXNL1, TXNL4A, TYSND1, TYW1, TYW2, TYW3, TYW5, UBA52, UBALD1, UBALD2, UBAP2L, UBASH3A, UBASH3B, UBE2N, UBIAD1, UBL4A, UBL4B, UBLCP1, UBQLN3, UBQLNL, UBTD1, UBTD2, UBXN10, UBXN11, UCMA, UCN, UCN2, UCN3, UHMK1, ULK4, UPF1, UQCC3, UQCC6, USB1, USP17L1, USP17L2, USP17L3, USP17L5, UTP11, UTS2, UTS2B, VAPA, VAPB, VASH1, VAT1, VAT1L, VAV3, VEGFD, VGF, VIP, VIT, VMO1, VN1R2, VN1R5, VPREB1, VPS29, VRK1, VRK3, VSTM2A, VWA1, VWA2, VWA3A, VWA3B, VWA5A, VWA5B1, VWA7, VWA8, VWC2, VWC2L, VWCE, VWDE, WDR1, WFDC1, WFDC10A, WFDC10B, WFDC11, WFDC12, WFDC13, WFDC2, WFDC3, WFDC5, WFDC6, WFDC8, WFDC9, WFIKKN1, WFIKKN2, WHR1, WIF1, WNK2, WNK3, WNK4, WNT10A, WNT10B, WNT16, WNT2, WNT2B, WNT3, WNT8B, WNT9A, WNT9B, WRNIP1, XCL1, XCL2, XPNPEP1, XPNPEP3, XPO5, XPO6, XPO7, XPOT, XRCC5, XRN1, XRN2, XXYLT1, YAF2, YKT6, YPEL2, YWHAG, ZAR1, ZAR1L, ZC2HC1A, ZC2HC1B, ZC3H12B, ZC3H12C, ZC3H12D, ZDHHC1, ZDHHC12, ZDHHC14, ZDHHC15, ZDHHC16, ZDHHC17, ZDHHC18, ZDHHC19, ZDHHC2, ZDHHC20, ZDHHC21, ZDHHC22, ZDHHC24, ZDHHC4, ZDHHC6, ZDHHC7, ZDHHC8, ZDHHC9, ZER1, ZFAND2B, ZFAND4, ZG16, ZG16B, ZNF185, ZNF367, ZPBP, ZPBP2, ZRANB2, ZRANB3, ZYX
